Paper: PMC10018090
Gene lists read by software from the paper's tables and supplementary files (Rummagene). Names were converted to human gene symbols, whatever the organism studied; row order is not kept.

Column: CNS-29-1154.nxml--Gene
Caption: of HIC2 decreased the phosphorylation levels of mTOR, AKT and 70S6k in LN229 and U25**1**  Target genes of HIC2 predicted by cistrome databasePTPRN2LOC105378947ARHGEF18PEX11GOR4F16TEX45FRG2BZNF358MCOLN1NCAPG2PNPLA6BAGE2EFHC2DEFB115LOC107984841
Genes (12): ARHGEF18, DEFB115, EFHC2, FRG2B, LOC105378947, MCOLN1, NCAPG2, OR4F16, PEX11G, PNPLA6, SAXO5, ZNF358

Column: CNS-29-1154.pdf-5-Unnamed_0
Genes (13): ARHGEF18, DEFB115, EFHC2, FRG2B, LOC105378947, MCOLN1, NCAPG2, OR4F16, PEX11G, PNPLA6, PTPRN2, SAXO5, ZNF358
